Paper: PMC4863894
Gene lists read by software from the paper's tables and supplementary files (Rummagene). Names were converted to human gene symbols, whatever the organism studied; row order is not kept.

Column: fnins-10-00195.nxml--Gene
Caption: the functional impact of variants included in this study. According to eQTL annotations (Table **4**)  Significant SNPs from eQTL analysisCDC25BC20orf96NOP56SNORD57PANK2RASSF2TCF15RNF24LRRN4RBCK1GFRA4TMC2CRLS1
Genes (12): CRLS1, NOP56, TCF15, RBCK1, RASSF2, TMC2, CDC25B, C20orf96, GFRA4, PANK2, LRRN4, RNF24
